Paper: PMC3927982
Gene lists read by software from the paper's tables and supplementary files (Rummagene). Names were converted to human gene symbols, whatever the organism studied; row order is not kept.

Column: v1.xml-Table_1-Genes
Genes (5): SLC52A3 MUC1 ZBTB20 PLCE1 PSCA
